Paper: PMC6435792
Source: Rummagene, which extracts columns of genes from supplementary tables. Genes are given as human symbols even where the study used another organism, and not in the table's order.

Column: 41598_2019_Article_41553.nxml--LncRNA
Caption: the top ranked lncRNAs. We analysed coexpressed genes and their functions for the lncRNAs LOC**4**  KEGG pathway association of co-expressed genes for LOC440896, LINC00632, and IGF2-ASLOC440896LOC644090CRLF2RANBP3LLINC00632MOBPKIF1AIGF2-ASLARGEDBP
Genes (6): RANBP3L, LARGE1, CRLF2, DBP, KIF1A, MOBP
